Paper: PMC11662449
Source: Rummagene, which extracts columns of genes from supplementary tables. Genes are given as human symbols even where the study used another organism, and not in the table's order.

Column: 40168_2024_1966_MOESM2_ESM.docx-1-Gene1
Genes (10): COL4A4 COL11A1 AKT1 GNG2 NOS3 IL6 TJP1 IL10 GAPDH FOSB

Column: 40168_2024_1966_MOESM9_ESM.xlsx-UP-Gene_name
Genes (61): TESK1 FAM221B IL17RA GZMM SLC38A3 SLC27A5 NHERF2 HOXC11 JADE2 CLCF1 XPC PATL2 NHERF4 CCL27 RGS9 GABRA1 HDAC11 GPR146 TTC9B LCNL1 PARP3 PHF1 CASKIN1 DYNC2I1 KLC3 TAFA3 ADM5 REM2 ALS2CL CALY AGAP3 KCNAB3 AHNAK2 PER1 KLF15 GDPD3 WDR97 RASA3 YJEFN3 PTPRU FBXO2 PLAG1 ARRDC2 TBC1D17 JADE1 SLC25A28 TREX2 RNF39 ZNF331 TRIM7 SNED1 CST7 SGSM1 MST1R ALDH1L1 SLC39A5 TARS3 S100A13 ZNF274 HSF4 PRRT1

Column: 40168_2024_1966_MOESM9_ESM.xlsx-DOWN-Gene_name
Genes (130): CCDC3 NPM3 LMNB1 RNLS NUSAP1 ANKRD22 CELF6 PPP2R2C DPYS FAM111B SMC2 COL8A2 SUMF2 MEST CHEK1 COL4A3 CRYM PLS1 COL4A4 OCIAD2 MAP3K9 ACSL3 TOP2A GFRA1 FAM3B SPARC HPGD HPCA TPX2 CD109 COL3A1 COL5A2 CKS2 ADK DNAJC22 GINS1 ADAM12 ENPP3 COL1A2 DCTPP1 SGK1 HNMT COL11A1 NQO1 NMB PDLIM1 GGH MDGA2 GXYLT2 LPAR3 UPK1B SNX24 TXNDC5 HMGCS1 ESCO2 LRRC66 IDH1 GNG2 DIAPH3 HBB HAPLN1 OPCML RNF128 KPNA2 C1QL4 TMEM213 PEX7 SLC1A1 PANK1 CRTAC1 F13A1 NLGN3 VTCN1 LGR5 SCNN1G TNC FOSB LTBP1 DHCR24 NECTIN4 IGSF1 PSAT1 SEMA3D PRSS23 CNTNAP4 SBSPON GPR52 ASF1B GPR150 ELOVL2 MS4A8 TMEM35B ZNF367 PBK PCCB RRM2 LUM ADAMTS17 ANLN FXYD4 TNR ADAMTS12 PENK CA13 CHP1 PPM1L PRND BDH1 EPDR1 NKAIN1 NID2 ELOVL6 GALNT17 NOX4 PKIA GAS2L3 SLC38A11 ITGB3 OLFM2 CAPN6 CD44 SORCS3 RAD51AP1 SLC2A10 COL12A1 MOXD1 NPR3 GABRQ PCLAF AMMECR1

Column: 40168_2024_1966_MOESM10_ESM.xlsx-UP-Gene_name
Genes (660): EDN1 LRRIQ1 ZBTB16 LRRC2 GAP43 WDR97 DNAH12 CLDN9 ADORA2B COL22A1 HOATZ INA JCHAIN EHF TSPAN19 MAPK15 IKZF3 MROH6 CCL26 HSPA6 GZMM IL3RA TAC1 PLCH2 TUBB4A LRRC56 EPAS1 VGF SULT4A1 LIPH LHX1 KCTD19 TMEM71 GALNT15 TRIM7 MSMB JAG2 CLCA1 DERL3 SLC39A4 CCR7 CLIC5 SERPINA1 PRR18 FAM221B DNAJC12 NPDC1 FAM174B ARMC12 HDAC11 CFAP300 CFAP43 AGR3 FAM163A SAXO2 DNAH1 CHL1 EOMES SLAMF8 ARMC3 CBLIF P2RX2 CFAP221 RPGR ATP6V1C2 TMEM151A NEFH SERPINE2 TMEM86B PM20D2 SNX10 VWA1 UBALD2 SPAG8 DTX4 BATF CCDC13 KRT7 PIM3 AJM1 CCER2 EFHC1 TEX11 TEX36 CLDN22 EREG MST1R AK7 MAP4K1 FGFR3 ITGB6 SYT15 ITPRID1 PACRG EFCAB12 SPAG6 STX11 SLC26A11 CFAP70 TACR1 MAP3K19 MX2 SH3YL1 CFAP45 CD79B JADE1 ATCAY FBXO2 ETV4 SLC35G2 TMEM255A BMPR1B RUNX3 PPIL6 CD4 VWA3A SLC27A2 CAPN8 AQP9 STEAP3 GRB7 CCND1 MT3 PLA2G2D BCL3 TTC9B ZDHHC22 PTX3 ACSM1 ZMYND12 FGF9 TFF3 MCTP1 CBX7 NME9 RUNX2 TOGARAM2 ATP1A3 WSCD2 SAMD15 TMEM212 B3GNT4 ETS2 IL1R2 PTPRU AQP5 PDGFA HTR1B ZNF274 OSBPL3 BEND7 FHAD1 PABPC1L CILP2 LAG3 RUNX1 SH2D3A PTPRN2 HSF4 LIMK2 SAXO4 NRSN1 MAP6 FAM3D PIGX DNAH10 CIITA PER1 MATK CTXN1 FCGR2B FRMPD2 DNAI7 RASGEF1B NFKBIA LGI1 CXCL11 SPEF1 ST6GALNAC1 HAS1 DNAH3 ARRDC2 CALY ERN2 HOXC4 ASPHD1 SAP25 DNAH7 MISP3 TSNAXIP1 NEGR1 CFAP184 WDR49 GATM NUAK2 WNT7B STING1 SGSM1 ACKR1 CFAP92 SH3RF2 CELF3 STMND1 PTGES CADPS S1PR1 ROPN1 DYDC2 CDK5R2 DYNLRB2 PHLDA1 RSPO2 STAT4 JPH3 TMEM179 PI3 TLX2 LRRC10B CLCNKA DNAJC6 PDZD4 VWCE TOX3 PON1 TEKT3 CFAP61 NHERF4 SCEL SYT4 CCL20 DBH ITGB4 LHB CCDC33 IL1R1 ADRB2 DPYS CALR3 JHY STAP1 SLC44A4 CCDC78 SOX9 VIP ST6GALNAC2 LRRC18 CDK3 VWF EVPL GPHA2 RASAL1 PDZK1 PLAG1 TCN1 CCDC81 RNF32 C6 SCG3 SFTPD ANKRD66 VWA7 TRIM29 FHDC1 LMTK1 TSGA10 CFAP126 KRT23 CELSR1 VMO1 FKBP5 CFAP206 PKIB ELAVL3 ERV3-1 DAW1 HCST MAJIN TEKT1 PHOX2B STK33 BARX2 IL21R F2RL1 DRC11 RASA3 TMEM156 TAP1 KLC3 ANGPT2 PLEKHG6 SH2B2 TNS4 GGT6 BCAS1 SEC14L3 EDAR ZNF331 PPL MAPK13 RGCC INHBE SV2C FAM110C HAL SNTN PIGZ CRYBG2 RASSF10 CFAP65 AGR2 TNFSF9 LGALS12 SP5 DNAH6 SPAG17 CEND1 CDS1 GABRG2 DCDC2B ADM2 CFAP100 SLC38A3 CEBPD BTNL9 LTBP2 CFAP161 DRC3 CRACR2A KCNRG DNAH9 ECSCR TTC34 EXOC3L4 ENKUR AQP6 LRRC34 PARP3 KLF15 KCNQ1 S100A13 ADAMDEC1 CFAP210 RNF39 SLC12A7 ALDH1L1 RSPH14 CFAP263 DNAH5 DNAI1 AREG LAMA3 RHO ZBBX CFAP54 BAIAP2 VWA3B UBXN11 TTC24 PIGR LRRC26 ATF5 CLCA2 AQP3 CFAP97D2 MCF2L CFAP99 DTHD1 DZANK1 PMAIP1 BMP7 BGLAP PDCD1LG2 RNF182 SH2D4A BLK SLC6A12 GAS2L2 GPR21 DYNLT4 TFAP2A CCDC40 JADE2 TRIB3 MAP3K8 RSPH1 IRX3 HERC6 CCL28 BDKRB2 FGFBP1 CLEC1A ABCG1 DMBT1 LRRC71 SPEF2 DMRTA1 NLRC5 ATP2B2 LRRC46 EPS8L1 RAB36 SHISA3 IL17RA SNCB SLC7A14 EPPK1 IRX4 PLPPR3 CCDC180 ZCCHC12 TJP3 PKN3 TBC1D10C GJB7 RAPGEF3 DNAH2 CARD11 MMRN2 SLC22A23 ADAM28 NRG1 CLDN5 MNMIP1 PRPH ADGRG5 CXCL9 CFAP44 KRT17 TMEM278 SLC5A5 ADM5 PKP3 RSPH4A AK9 GALNT12 FRY CFI ECT2L GOLGA7B SNCG TRIM10 TMT1A FAM216B S100A9 SNED1 FAM227A SIT1 TMEM171 KANK3 SLC5A7 ADCYAP1R1 TTC21A PECAM1 NDRG1 STEAP4 SERPINB1 ZMAT1 VSIG8 IL6R MORN3 ADGB HTR3A IRS2 TMEM213 IRF7 PTPRR NSG2 CHRM1 GDPD3 ISG20 SIX4 EPS8L3 ALS2CL LPXN CFAP52 ERICH3 DLEC1 MAFF BMX CD300LG PLEKHS1 DUSP2 MAB21L4 MUC5B GATA3 LAT SLAMF7 DNAI4 IDO1 SCNN1A PODN TEX26 HS3ST6 GP2 POU2F2 TGFA CFAP299 RAMP3 SLC10A4 ANKMY1 SERPINI2 MLPH PPP1R13L SMIM5 LY6H ST8SIA3 WDR93 CTNNA2 SOCS3 MZB1 CCDC74B INPP5J RESP18 DRC5 RGS22 REM2 CERKL LCNL1 HYDIN CLDND2 CSF3 PNPLA2 EVA1C CH25H CD6 FAM107A CXCL10 OGDHL FXYD3 RUFY4 SERPINB7 FFAR4 SCGB1A1 DRC1 NAPRT TCIRG1 SPHK1 TERT LYPD1 KBTBD11 CACNA2D2 KRT5 ODAD2 CDA AQP1 GRIN1 CCND3 MAPT FAM110D CLNK TLL1 SLC45A3 AP3B2 ACE LHFPL5 GALNT6 MAB21L1 LINGO4 CCDC181 LCAT SLC25A47 MKX CFAP251 CIMAP3 TEKT4 CDRT4 ELF3 ALCAM DNAAF11 BHLHA15 COL8A1 TGM3 MAK GALNT5 NSUN7 DNER TRPV4 GPR146 BAIAP2L1 SCG2 SCGB2A2 NGFR F8 MOK CAPSL SPOCK2 FAM81B UBXN10 MAP2 CCDC146 HIF3A NEK10 PPFIBP2 GNB3 GGT5 EFNA1 IFIT3 MUC5AC SPRY1 SERTM1 GLIS1 PROZ EPS8L2 ATP2C2 ABO CAPS2 PHF1 EFCAB6 KLF5 SLC26A2 TREX2 TMC5 STMN3 CCDC138 PCBP3 SOWAHA PBX4 CCDC39 CCDC88C DEPP1 DRC2 IRF4 TNFRSF4 ZC3H12A SPP1 AQP4 LRGUK BATF2 ADORA2A BCL6 ARHGAP25 CMPK2 CHGB EPSTI1 CIMAP1B PWWP2B CDHR4 CCDC30 WFDC12 TSPAN1 SPATS1 RORC CDC14A ARRDC5 KIF6 CYP24A1 NKX3-1 BDKRB1 RAB3C GDF15 TM4SF4 TARS3 WWC2 IRX5 RIBC2 KCNJ15 GRB10 NPY RGS1 PTGS1

Column: 40168_2024_1966_MOESM10_ESM.xlsx-DOWN-Gene_name
Genes (459): CA11 COL1A2 CENPL NUSAP1 IDH1 TRAM1L1 MFSD2A EDN3 KIF18B FAT3 HIPK4 PCDHB5 CKAP2 MEST LRP1B CDC25C LAMP5 A2ML1 CCDC136 EXO1 SSC5D CENPE SORCS2 NPHS1 FANCD2 FOS CAPN6 TBX18 NCAPG DAB2 DLGAP5 UGGT2 LUM HELLS KIF23 APLNR CDC20 KLK8 ORC1 GALNT18 BMP1 KCNIP4 MKI67 LMNB1 PTHLH GABRG1 CRTAC1 C1QL4 LRRN1 OLFML3 HMMR C1QTNF4 SPC25 ARHGAP11A EBF4 LOXL2 RRAD C1QTNF6 SRPK3 GLT8D2 CACNA1G MAMDC2 SVEP1 THBS3 ASIC1 UHRF1 FKBP14 TMEM59L BRIP1 SYN3 CLSPN SLC1A3 PIEZO2 CDH6 TMEM266 GEN1 QPRT TAFA4 SBSPON NTS SPOCK1 COL3A1 CDC6 SNAI2 RAD51 CDH16 C1QTNF1 ECT2 CENPN DUSP8 CENPF CDCA3 LTBP1 DIAPH3 RRM2 KIF18A TMEM72 MCM2 WNT5B ANLN CKAP2L SPIN4 NR4A1 NPM3 PCOLCE F2 CA10 PCDH10 FXYD4 TCF19 HOXD12 TPO TMEM235 DCTPP1 PRSS23 B4GALNT3 CDCA2 TGM2 VGLL3 PROM2 COL4A5 FKBP10 ATP5MC1 RCN1 PGR MOXD1 BUB1B MMP16 NKAIN1 ASPM PHF21B KPNA2 SLC30A4 CPXM1 PPIC KIF4A KIF15 TK1 TTK CRYM DISP1 NDE1 NRGN NAALAD2 PIMREG ELOVL6 CCN2 MXD3 RNFT2 GAS2L3 WDHD1 COL6A6 UPK1B ME3 NRM PRR16 PPP1R1A SDC3 GPX7 CCN1 CNTNAP4 ERFE CPZ GXYLT2 IGFBP5 SLC2A10 IGFBP2 SLC16A9 GLRB CDH11 LZTS1 BIRC5 BEAN1 SLC27A6 HCN4 FRZB NUF2 P3H1 AGTR1 KRT24 DDIT4L ERCC6L DNAJB5 IL12A CSRNP3 COL5A3 TP53INP2 ADAM12 LDLR MIS18BP1 TOP2A HSD11B2 CNIH2 GAL3ST4 PLXDC1 TIPE3 LMO3 DCC AURKA PPFIA2 MGAT4C CIT KIRREL2 KLK6 SAMD11 CD248 LYPD6 KIF11 ESPL1 LRRC17 COL4A6 ST6GALNAC3 PRND NMB SRPX2 LY6L COL26A1 KLK10 GDF11 COL8A2 ASB12 FBXO17 SGO1 PCDHB7 CDC25A ESCO2 ASF1B FBN2 PDGFRL ZNF367 RBP1 RBL1 PDIA5 PMEPA1 PRC1 AFF2 MMP9 ADRA1B GINS1 FNDC5 KCNJ8 ITIH5 CES2 ADAMTS12 CENPK CHRD SGCD P4HA3 MAP3K7CL HMCN1 LOXL1 KIF22 RARRES1 TMEM132A EXTL2 RYR2 COL14A1 KLK7 GINS4 STIL CEP55 COL1A1 CMKLR2 MIS18A KNTC1 CCDC80 DNA2 KIF20A APOE EPDR1 WNT6 KIF2C PI16 SERPINH1 TRABD2B TNC HCRTR2 SEMA3A DEPDC1 OLFM2 CLCN5 CD8B EPHB2 ARHGAP33 TPX2 GUSB SACK1D WNT7A RAD51AP1 RAD18 NDC80 LINGO2 TYMS GIPC3 COL9A2 FBN3 DUT FKBP7 CCNB2 RACGAP1 VCAN IQGAP3 NPPC TNFRSF12A HMGB3 MEX3B MND1 CCNF ZNF488 ANGPTL1 S1PR3 DRP2 MEOX2 KLK5 CDKN3 C1QTNF3 BRCA1 KCNAB1 GRIN2B TNXB SPC24 OLFML2B ASGR2 TNNI3 CDCA8 ANO5 TMEM119 APLN ACKR3 FOSB SPON1 FAM78B PHF24 POLE2 COL5A1 BRINP2 TENM4 DNAJC22 MFAP5 CRABP1 HEBP2 ZWINT SKA3 FSTL1 SPARC NNAT GATA6 HEPHL1 HHLA2 FGF12 ADK HSPB6 SCN2A LRRC66 CCNA2 COL5A2 COL4A4 BRINP3 SPAG5 SFRP2 PCLAF ADAMTS2 CCNB3 HSPB7 AURKB KHDRBS2 PFKM PEX5L KIFC1 SHCBP1 CHEK1 GALNT17 ZP2 CDKN2C NID2 HS6ST2 SV2A GAS2 ADAMTS7 GNG2 GABRQ RET E2F7 GADD45G FBLN7 NCAPG2 RECQL4 DTL PBK CHRM2 HOXD3 ADAMTS17 HS6ST3 OIT3 PRRT3 ADAMTS6 LRAT CKS2 COL12A1 SDC2 RARB MASTL PCDH8 SKA1 KNL1 FBXO5 RUMY1 HEPH DSEL FOXM1 GPR173 ITGB1BP2 LRRTM3 STMN1 RHOU SLC16A12 ITGA11 MXRA5 FBLN5 HAPLN1 CERS3 HPCA MTCL1 ADAMTS4 CENPA UBE2C PCDH18 CRABP2 SMC2 TXNDC5 GABRA4 TACR3 PTTG1 EDA BMERB1 IGSF1 SFRP4 ADAMTSL2 SEMA3D PTN UCN2 E2F8 MMP19 PDE11A CNTLN COL11A1 LGALS1 CDH17 GINS3 PTPN5 NEIL3 SULF1 C1QTNF2 HHIPL1 BPI SCRG1 SERPINF1 GPR52 FN1

Column: 40168_2024_1966_MOESM11_ESM.xlsx-UP-Gene_name
Genes (209): HSD11B1 FAIM2 PELI3 ABHD15 PANX2 KSR2 GFRA2 JUNB CACNA2D2 CCL5 SBNO2 IL2RB CPNE5 DBNDD1 ZC3H12A DUSP4 IGFBP3 FBXO2 C1S HNF4A PROKR1 MZB1 ZNF331 ARRDC2 MAFF SERPINA1 TMEM37 PECAM1 IL6R IL9R BMPR1B KIAA0513 PTPRU IRS2 TBX21 N4BP3 ZBTB16 CHI3L2 PAPPA IL3RA HAL EDAR SPATS1 ETV4 SLC38A3 RASD2 EXOC3L4 HTR4 SELPLG CARMIL2 CREB3L3 GPR68 EVPL NRG1 SLC22A16 CD59 STC1 PRDM16 CALY RASGEF1B IRF4 SNED1 SPOCK2 CTTNBP2 IL2RG GABRA1 CCDC88B ADGRF4 LCNL1 CIMAP1A CACNG7 CYP2C18 AHNAK2 CD27 TNFRSF1B DCDC2 STEAP4 WNT7B PTX3 MST1R COL22A1 ETV5 CDK3 MAP4K1 CELSR3 GRB7 SLC36A2 AKAP4 VEPH1 WIF1 CD3D STX11 PTGER2 LY6H TMEM86A MYO15A TEX14 ELAVL3 SLC39A5 ALS2CL ADCYAP1R1 ADGRF3 IL21R CEBPA TRPM2 MAB21L4 BMP7 SLIT1 ACKR1 SGSM1 AGMO IL17RA JADE2 SMIM3 MLPH CBX7 BHLHE22 S100A13 UNC5D HSF4 VWF TREX2 SIT1 IDO1 ZNF483 CD3E CHRDL1 OXTR PODN TTC36 ADM5 PIGZ TAFA3 NXPH3 AQP1 CPA6 HNF1B BCL2L15 VWCE F8 AMIGO1 RGS5 PHF1 GZMM DMP1 HSPA6 PDE6H FZD4 PAQR5 CXCR6 CELA1 ACE LIPH GPR146 FAM20A ADAMDEC1 REM2 PTGDS ISG20 NDRG1 KNG1 LETM2 NELL2 DUSP26 NHERF4 ABCA1 SCGB1C1 GABRB2 RMC1 FNDC4 ATP2C2 CCNI CDH9 CASKIN1 YJEFN3 KLC3 ALDH1L1 NCF1 PLEKHS1 RAMP3 DYNLRB2 GALNT6 WDR97 LRP2 SHISAL2A TMEM273 TMEM120B SLC26A11 NTM TREM2 TSHZ2 MMP7 HDAC11 ARHGAP9 SLC28A1 LMBR1L KCNJ1 SLC10A1 IKZF1 ANGPT2 ATP1B2 CIITA FAM25A SCTR FGFR3 KCNJ15 NGF RNF39 CD300LG

Column: 40168_2024_1966_MOESM11_ESM.xlsx-DOWN-Gene_name
Genes (457): GMNC SPRY3 CDH7 MTFR2 SYN3 SPDEF CDH3 TMPRSS4 HEBP2 SRPK3 SOSTDC1 KIF22 POLE2 CREB3L4 NTNG1 KRT1 AURKA TACC3 HPGD PTTG1 GADD45G MASTL KIFC1 GASK1B KIF11 S100G CCN1 SLC38A11 ZFPM2 CKS2 KCNAB1 TAGLN GRM4 TAFA4 FBN3 PFKM HMGN5 ADAMTS6 TTC22 DHCR24 TIPE3 CENPN NEXN DEPDC1B SRPX2 SAPCD2 TYMS MTUS2 CKAP2 HIGD1A DPT ASPN CHEK1 VGLL3 GPR176 DEPDC1 GGCT KIF18A S1PR3 NUF2 ENPP6 BUB1 PI15 TNFAIP6 GREB1L HOXD3 SLC25A35 FAM177B UHRF1 PDZRN4 SLC16A7 CLIC6 GALNT18 MUC4 ERCC6L MAP3K7CL LAMP5 COL14A1 OGN FAM78B LGALS1 PRC1 RIMKLA RARRES1 PLCE1 MELK SKA2 SLC25A5 ECT2 RPL22L1 NDC80 CACNA1G MDGA2 OIP5 DDIT4L CLGN CCDC88A SLC4A5 AURKB ELF5 SPC25 OIT3 GXYLT2 CCN3 F12 CDC20 COL4A3 ITGB1BP2 KIF2C RIMS1 CLSPN RAB3B SBSPON RAD51AP1 GRIK2 APOO KLK6 PRR11 CDKL2 KNTC1 MN1 BORA C1QL4 PPP1R1B LCN2 TNFRSF12A NCAPG PANK1 CCDC136 ORC1 FIBIN ANGPTL1 CTXND1 AQP5 DUT CCNA2 TACR3 COL6A6 BEGAIN PLK4 NEIL3 PCLAF GALNT17 ESCO2 LUM CEP55 RGS7 ALDOC CNKSR2 GNG2 ME3 CRABP1 TPX2 CDCA8 RRM2 FAM111B AZGP1 GPSM2 INHBA KIF20A SKA3 PCOLCE CTPS1 CMKLR2 BICD1 THBS3 CCNB2 DGKI FOXO6 MEOX2 CDC25A HOXC10 GFRA1 ADD2 ITGA1 HELLS CBLN2 E2F8 C1QL1 EPDR1 NPPC ANLN CRABP2 MEDAG CENPH CPNE6 KLK5 NEK2 CCNB1 ATP6V0A4 ESPL1 EXTL1 ANO5 RTN2 GJA1 TMEM235 ANKRD9 ADAMTS12 RBBP8NL HMMR TPM1 DNAJB5 ADAMTS3 SLC35F2 CDKN3 NCAPG2 PPP1R1A GOT1 FGF7 MIS18BP1 SMC2 TTK ETNPPL PLCXD2 NGB IGFBP2 NKAIN1 MIS18A CCNE2 CTNND2 KIF15 DCTPP1 PCP4 AGL ACOT7 LOXL1 ISLR2 PPFIA3 NDE1 COL5A3 TMEM238 ZWINT ELOVL6 FBN2 CITED4 CENPW LXN MKI67 DPP3 TMEM74 NDUFA5 GABRQ IQGAP3 RIPPLY2 PRND FABP7 CA14 LIMCH1 CDC6 B3GAT2 NT5C PLS1 ARHGAP11A HOMER2 SYT1 CDCA2 PROSER3 NUSAP1 CENPF PGM1 SPC24 CA9 SNX24 MEST SULF1 SLITRK5 PTHLH MYOC SQLE PRSS23 SAMD13 POLE PIMREG GATA6 VILL SCRG1 KIF4A SACK1D MRAP2 SCD KNL1 MYB HSPB7 SKA1 PCP4L1 HOXC6 CDCA3 ASPM KIF14 CDC25C EXO1 RAD18 SEMA3D EMID1 COL11A1 E2F1 DTL DNAJC22 GAS2L3 ATP1B1 RYR3 NPR3 BOLA3 SMC4 SPAG5 RASSF9 ARHGEF39 LPAR4 NPHS1 GPR137C ZNF367 ARL4D SSC4D TK1 SMOC1 RACGAP1 STIL ADK PSTPIP2 SCN2A ADAM12 CENPX STBD1 RECQL4 NPM3 KPNA2 SVEP1 CENPL HMGB3 TES CENPA CCN2 CENPE BTC VXN CENPK SGCA ITGBL1 FAT3 ADAMTSL2 ALX1 FANCD2 SHCBP1 PYCR1 KRT24 AKNAD1 DPEP3 TMEM35B BUB1B DIAPH3 EBF4 JAKMIP2 UBE2C WDHD1 NID2 NSG1 RUMY1 PCNA FLRT3 CES2 DNA2 OTOG HMCN1 FBXO5 DLK1 ASF1B RBM3 SLC6A2 WFDC2 GREB1 COL4A4 PDLIM3 DLGAP5 LRP1B RCN1 CNTLN MXD3 MAMDC2 TMEM213 ACTG2 TTLL7 GEN1 NTS TNXB TCF19 ABAT THSD7A RIPPLY3 FOXM1 CCDC190 MMP23B MYLK3 BRIP1 ABCD2 E2F7 ADAMTS15 PDLIM7 PLN LHFPL3 ACTA2 CACNB4 GAPDH ERI2 MND1 DMBT1 SYNC ECRG4 PNCK TPM2 DDC BIRC5 PRSS16 CD55 COL6A5 KIF18B LDLR CTH LSS S1PR5 CD109 BRCA1 SEMA3A REEP1 FILIP1L KIF23 AKAP6 FBLN7 HSPB6 PBK MSLN STOX1 KIAA0408 AGR2 MS4A8 CCDC34 STRIP2 SUV39H2 GTSE1 PCDH7 CNR1 RHCG QPRT F13A1 SGO1 TOP2A TP53INP2 ADAMTS2 RGS6 CCNF DPYS POP1 SLC22A3 FOSB PROM2 DMGDH CHRM2 KRT13

Column: 40168_2024_1966_MOESM12_ESM.xlsx-cluster-gene
Genes (70): FOSB HDAC11 SLC38A3 EPDR1 NKAIN1 JADE2 COL11A1 SGSM1 ADAMTS12 ALDH1L1 DPYS GZMM ADM5 GNG2 ADK PCLAF ELOVL6 LCNL1 ZNF367 FBXO2 HSF4 SNED1 CALY GAS2L3 TPX2 CKS2 MEST C1QL4 WDR97 REM2 PTPRU NUSAP1 ALS2CL CHEK1 S100A13 TOP2A SBSPON ARRDC2 MST1R RAD51AP1 ANLN DIAPH3 KPNA2 TMEM213 SEMA3D PHF1 IL17RA DCTPP1 PRND ADAM12 RNF39 NHERF4 GALNT17 SMC2 PBK LUM GPR146 GABRQ ESCO2 GXYLT2 DNAJC22 NPM3 NID2 ASF1B ZNF331 KLC3 RRM2 COL4A4 PRSS23 TREX2
